Paper: PMC12634250
Gene lists read by software from the paper's tables and supplementary files (Rummagene). Names were converted to human gene symbols, whatever the organism studied; row order is not kept.

Column: jptm-2025-07-08-Supplementary-Table-3.xlsx-MIR3127_3P-Unnamed_2
Genes (101): ADRA1A AGAP1 AKAP19 ARRB2 BEAN1 BNC2 BOK C3orf70 CALHM2 CASTOR2 CCDC120 CCNK CELF2 CHD2 CLIC5 CLOCK CLSTN2 CLTC COL27A1 CPEB2 CTDSPL2 DDX6 DGKK DLL3 DOK1 EI24 EPB41L1 EPHB4 ERGIC1 EXOC6 FOXG1 HDAC1 HMGXB3 HP1BP3 ICA1L IL19 ILDR2 IPO5 KCTD15 KDM2A KLHL14 KPNA6 LSAMP LSM2 MATN2 MPP2 NALF2 NAP1L1 NFAT5 NFIA NPTXR NTRK3 NUP35 PAFAH1B2 PCSK1 PCSK6 PHACTR1 PIKFYVE PLK2 PLPPR5 POU2F1 PPM1A PPP2R5B PPP3R2 PROX1 PRPF19 PRRC2B PTPN4 RAPH1 RCAN2 RELT RIMS4 RTN4 SAMD14 SAMD7 SDC4 SEMA4C SH3BP5 SINHCAF SLC1A7 SLC25A37 SPTLC2 SQLE TBC1D22B THTPA TMEM129 TMEM164 TMEM72 TMEM86A TNRC6B TRIM65 TTC17 UBE2K VGLL4 VKORC1L1 VLDLR XKR4 ZBTB10 ZBTB14 ZC3H13 ZDHHC22

Column: jptm-2025-07-08-Supplementary-Table-3.xlsx-MIR3127_5P-Gene
Genes (59): ABHD15 ACTR1B ACTR3 ADGRL3 ANKFY1 ANKRD34A ARB2A ARMC8 ATP10D CAV3 CDIN1 CYP4X1 DENND11 E2F7 EIF4G2 FYTTD1 FZD4 GGA3 GOLM2 IGDCC4 KCNQ5 KSR2 L2HGDH NCBP1 NCOA7 NFATC1 NHSL3 NKAPD1 NSD2 OTUD3 PACSIN3 PATZ1 PDLIM5 PROX1 RAB5B RAD9A RAP2A RFX2 RTKN2 SEMA4F SHOC2 SLC25A24 SORBS2 STAG2 STXBP5L THRB TMEM120B TMEM179 TOMM22 TRDMT1 UBE2D1 UPK1B WAPL WNK1 ZBTB9 ZC3H12C ZHX3 ZNF366 ZNF37A
